Source: Rummagene, which extracts columns of genes from supplementary tables. Genes are given as human symbols even where the study used another organism, and not in the table's order.

Genes (724): COL14A1, INPP5A, HSP90AB1, SEPTIN7, A2M, ITPR2, RNF144B, VIPR2, SAMD3, SLIT2, B3GNT2, TESC, RGS7, PRKCH, REPS1, STRIP2, RPS28, STK33, PSAP, GPM6A, NBEA, FLT1, EEF1A2, ANXA1, LRRC7, RYR3, CNTN4, ANK2, PDE7B, COLEC12, SLC44A1, CYTH3, TMEM232, MACROD2, NCKAP5, EPHA6, PDZD2, PLCL2, AGBL4, PCDH7, MGLL, NET1, TAC1, DTNA, RPS25, THSD7A, ALK, MOB3B, CACNB4, TRDN, VMP1, SLCO1A2, DDX5, CAMK2N1, SLC35F1, NR3C1, NAALADL2, ST6GAL1, GRM8, CACNA2D3, CADM1, MYO1B, CACNA2D1, MSH2, RYR2, MAP3K5, SLC39A8, CEMIP2, MSRA, GALM, EMP1, TSPAN5, PRKG1, FBXL16, SYT14, SLC20A2, PSD3, TNKS, IFI6, SLC7A1, CLDN5, DGKH, SGPP2, MEF2C, CALN1, TNIK, PTPN5, EPS8, MT-ND2, GLRX, LRRC4C, RBM47, RAPGEF2, SPOCK3, DISP1, LEF1, ADD3, NKAIN3, MT-ND3, AUTS2, PODXL, DIP2B, SERINC5, RPS15, PTN, GALNT10, SLC9A9, NRP1, NRG1, ZNF704, SLC39A10, CTNNA3, ROBO2, S100A6, DOCK9, GAD2, RPS23, SH3PXD2B, ARHGEF10L, SLC6A1, PRELID2, WWOX, ANKUB1, HMCN1, EMCN, STXBP6, COX7C, RPL41, SLIT3, SLC24A2, MDGA2, SORCS1, SPMIP2, FLNB, DACH1, LRRTM3, PTH2R, DOCK5, CDH8, ARHGAP24, RGS5, LAMA2, NPAS3, STRN, FGF14, AHCYL2, SLCO2B1, SLC1A1, RUFY3, NTRK3, STMN2, ENOX1, PDE4B, RPL38, AFF2, VPS13B, MKLN1, SYNE1, IFI44L, C8orf34, EFNA5, ST6GALNAC3, FYN, LPIN1, REV3L, NDRG1, UACA, OSBPL8, DIP2C, FOXP2, NCALD, C1QTNF4, ROBO1, SCN4B, PRUNE2, ABCG2, CLIC4, SLC35F3, ABI3BP, RNF152, NDRG2, JAZF1, TEK, AKAP13, SGIP1, LARGE1, LMBR1, RAB7A, GAPDH, PHYHIPL, EXOC4, CARMIL1, ATP1B1, HSPA1B, EBF1, MT-ND4L, SHISA6, CCK, SLC12A2, CLMN, PTPRG, ARHGAP29, DGKI, RNF19A, RPLP1, PTPRK, HSP90AA1, LRRC8C, GPR85, STAT2, ACVR1, GUCY1A1, SPARC, GPC6, SMYD3, RAB10, CKB, SESTD1, UQCRB, NLGN1, DLG2, VWF, PDE10A, NRXN3, FRZB, IL1RAPL1, NEDD4L, PCSK2, LGR5, KLF2, HS3ST3A1, TAGLN3, OSBPL3, ASTN2, RTN3, ADAMTSL1, CCND2, IQCJ-SCHIP1, TPM1, SELENOW, CPEB4, IGF1R, KCNT2, DOK6, WWC2, CPD, PTPRZ1, PRDM1, SORBS2, TRPM6, PLCB4, KCND2, HSPH1, CORT, FRAS1, BMP2K, NTN1, ITGB4, SYT1, MT-CO3, IMMP2L, PSMC3, HERPUD1, GUCY1B1, MLPH, CNTN5, DPP6, PDGFRB, DNM3, UCHL1, CHSY3, THY1, MSI2, TNRC6A, SRPX2, PLCB1, SLC30A10, HPCA, MEIS2, MT-CO1, GPR88, MOBP, NXN, CCNY, NPY, NRGN, ID1, MT-CO2, CNTNAP2, PTPRD, ANO2, CCDC85B, PTPRT, NKAIN2, DPP10, ZEB1, FRY, HMGA2, HSPA8, CALM2, ZNF385D, CFH, BICD1, CHIA, ATOSA, KCNH8, SCN2A, CAMK2A, PPP1R1C, PPFIBP1, PFKFB2, GPC5, SOX5, CADM2, DLGAP2, RGL1, SLC30A1, TMSB10, ARPP19, FSTL1, PPP2R2B, PPFIA2, ATP1A3, COL1A2, PREPL, CHST11, CAMK4, DGKB, SLC4A4, RPS12, SLC19A1, PHYHIP, RHOBTB3, ITM2A, SGCD, ARHGAP18, GNG7, PDE1B, DPYSL3, OXR1, SLC2A1, RPS27A, TSC22D1, MT2A, MTUS1, MT-ATP6, AOPEP, ADARB2, ZFPM2, ENPP2, THSD4, NCDN, ZBTB20, SERINC1, CDH6, PIK3R1, VIM, COBLL1, SYNDIG1L, NAV2, FRMD3, SHANK3, SSBP2, PDE2A, C6, RPL28, AKAP6, EML1, SLN, RAPGEF4, MT-CYB, GRID1, MT-ND4, PDXK, TRIM9, RFX3, EIF1, EGFL7, TENM2, KAZN, HSPA1A, BLTP1, SDCCAG8, ARNT2, CALD1, PALLD, DCC, MECOM, ATP2B2, RIMS1, FOSB, DNAAF9, PDE8B, RPL32, SMAD6, MTURN, GRM5, MAP2, HEG1, ERBB4, PEG3, DLC1, RGS7BP, CCDC88A, RPL34, SNTG1, ESYT2, RPS27, OSBPL6, HCRTR2, JCAD, NR4A3, ZNF385B, CD163, CD36, BCL11B, MBP, NCAM2, HLF, SLC16A1, SORCS3, RBMS3, KIRREL3, ITGA1, ST8SIA6, PLPP1, HSPD1, GLIS3, FKBP5, FHIT, CPLX2, NTM, PLCXD3, RGS4, TPT1, WSB1, TSPAN8, L3MBTL4, RAPGEF5, LYST, GRID2, GUCY1A2, CALY, TJP1, GHR, CLU, PTPRN2, CDYL2, NPNT, ELOVL7, RTN1, CDH18, RPL11, TACC1, FAIM2, KCNQ5, TLE4, LY6E, RUNX1T1, TMEM200A, NRCAM, CHL1, GPNMB, ATP1A1, LRCH1, PTPRM, NALF1, PMEPA1, GPCPD1, NGEF, RBFOX1, RARB, DDX24, PPP1R1B, FLRT2, ACTB, RPL3, RUNDC3B, MYRIP, ATP1A2, PTPRN, OPCML, PKP4, SYT4, CSMD1, LAMA4, SLC1A2, DNAH14, FGF12, GRM3, ANO3, EDIL3, MYO10, RPL14, NRG3, FMNL3, CALM1, CPNE8, CNTN1, SQSTM1, CD44, PGM5, FTH1, NAV3, RPL24, MSR1, NSG2, ITGA6, LHCGR, STXBP5L, ADCY5, C1orf21, GABRB3, CRYBG3, CD74, USP53, MLIP, EXOC6, FN1, LHFPL6, GRM7, MT3, ATP2A2, CALM3, GNAL, SEMA5A, CCDC3, DCLK1, CNTN3, TFRC, CACNA1C, SIK3, BARD1, PPARD, SFRP4, TMSB4X, EPAS1, NPTN, ERBIN, GRIN2B, ZBTB7C, CACNA1D, CNOT6L, TRPM3, SOX6, GRIN1, RORA, ERG, MGST1, PCSK5, FAU, RPL37, ITIH5, RANBP3L, CACNA1E, PEX5L, ADGRV1, PENK, TBC1D5, PPP1R14A, FBXO32, LHFPL3, ENG, TTN, GOLGA4, AFAP1L2, TBC1D4, RPL26, CADPS, ATP2B1, AP3S1, GASK1B, SETBP1, PIK3C3, PLXDC2, FUT9, PTMA, ACOT11, TPK1, UNC5C, KCNQ3, ETS1, FRMD5, KCNK12, SCN1A, SPTBN1, MYT1L, ACADSB, ANK3, MCTP1, CTSH, ANKS1B, CHD9, ABCB1, HS6ST3, MGAT4C, ADORA2A, RPL13, NRXN1, CADPS2, NIBAN1, PEBP1, EHBP1, PCDH9, ST8SIA3, ECHDC2, RTN4, EEF1A1, COXFA4, LEPR, GRAMD2B, CSRP2, COL8A1, FIGN, LIMS2, RASD2, NPIPB5, PLP1, LRPAP1, IGSF11, GREB1L, RPL39, LPL, SIL1, APP, ST18, CTNNA2, SLC44A5, MT-ND1, KIF5C, FILIP1L, HS3ST5, AP1S2, PI15, DLGAP1, CNKSR2, ATRNL1, DPYD, PPP3CA, RPL18A, ADGRF5, FRYL, SHROOM3, STOM, CRIM1, LRFN5, APBB2, IDS, CHN1, SORL1, FLI1, FAM171A1, RPS19, SRSF7, ATP10A, SGCZ, DKK3, PEG10, SLC38A11, MBD5, RALYL, LSAMP, RPL19, SYNE2, PTCHD4, SLC7A5, CNR1, PRKCA, UBC, EFR3B, ZBTB16, ADGRB3, RPS18, PCP4, BCAS1, MAML2, PIK3C2G, ACTN4, PLCL1, PTPRB, TENM1, NCOA1, ZHX3, SGMS1, ADGRL3, IFNAR2, CAMK2B, CPA6, MID1, SNAP25, BSG, SLC14A2, FOXG1, COL25A1, RPL30, PPP3R1, FTL, UTRN, TUBB4A, HLA-E, PRKCB, ARPP21, CGNL1, SPOCK2, LAMA3, PHACTR1, FNIP2, TIPARP, HMGCS1, CHPT1, GRIA2, PPP2R2C, MT-ND5, TMTC1, AEBP1, HOMER1, FOXP1, RCAN2, SST, KCNAB1, CSMD3, RIMS2, ETS2, ADGRL2
Column: mmc2.xlsx-ST1J-Table_S1_Single_Nuclei_RNA_Sequencing_Differentially_Expressed_Transcripts_Cluster_9_Related_to_Figures_1-6_Table_1

Genes (666): OSBPL8, DLGAP1, GPR158, KLHL32, LARGE1, ANKUB1, MBP, CDHR3, DNAH14, ERBIN, PCDH9, C6, TTN, NETO1, NRGN, EFNA5, PLXDC2, CFAP44, DLGAP2, FSTL1, ZBBX, MACROD2, MBD5, UCHL1, CFAP299, FAM171A1, PCP4, ADCY5, FUT9, SERINC1, SPEF2, MT-ND5, CTNNA1, PREPL, NALF1, DDX24, FTH1, ST8SIA3, HLA-A, LGI1, CPEB4, GASK1B, PEG10, HTR2C, NRXN1, EYA1, TUBB4A, ATP2A2, RTN3, RPS19, AFF2, LIFR, OSBPL6, RPS27A, PEX5L, GRM7, KIRREL3, HSPB8, EHBP1, EGFR, NCAM1, INPP4B, PSD2, GRID2, DNAH11, CALN1, KCP, GRIN2B, L3MBTL4, KCNH8, LRRIQ1, PDE5A, PAMR1, DMD, ARHGAP24, TRIO, MT-ND2, DNAH7, ERBB4, PTPRT, KCNMB2, VWA3A, TCF12, CFAP69, CFLAR, NPAS3, KIF5C, DCLK1, CFAP70, HPCA, NKAIN2, PRDM1, SAT1, GRIN1, SPARC, GABRB1, PPP1R9A, NTRK2, PPP1R1A, CCK, RPL41, MX1, LHFPL3, COL8A1, SNAP25, ANKS1B, IL1RAPL1, PIK3C3, CNTNAP2, SDCCAG8, ADD3, FKBP5, PDE4D, PSAP, FAU, ARMC3, HS3ST5, FYN, ATP2B1, DNAH12, RGS7BP, RPS15, MTURN, DOCK5, KCNJ3, FGF14, SPATA17, VIPR2, RPS28, DAAM2, PDE10A, ROBO2, FHIT, CDH11, ARPP19, GABRA4, LHFPL6, RNF19A, ANXA1, NRG1, S100B, COL1A2, CADM2, SCD5, CALM2, MOK, TAC1, BCL11B, PITPNC1, MT-CO3, DCN, ANK2, TBC1D5, DLC1, CDH18, CACNB4, WWOX, IMMP2L, LGR5, RGS20, IQCJ-SCHIP1, RYR3, RALYL, SLN, LSAMP, HSP90AA1, KIAA1217, IFI44, DDR2, TRIM9, ANKRD17, KCNQ3, ZNF385D, TENM2, MSR1, OXR1, DSCAML1, SERPINI2, TTC28, SPON1, GPR88, OPCML, HMGCS1, GABRE, CACNA1E, C1QTNF4, GLRX, PLEKHA5, ATOSA, LMNTD1, RPS6KA2, PHYHIP, NTM, HS3ST3A1, GLIPR1L1, ARPP21, LHCGR, PRKCB, EPHA7, APPL2, RBM47, PIK3R3, IFI6, RHBDL2, DCDC1, EPHA6, MYT1L, VMP1, GRIN2A, WNK2, RUFY3, NTRK3, KCND2, RFX3, LPP, KAZN, RGS9, PDE1B, PSD3, PI15, KIAA0825, TNKS, RAPGEF5, STMN2, RND3, TSPAN8, WARS1, SLC38A11, CKB, NGEF, FBXL16, PCDH7, SERPINE2, DTHD1, SYNE1, PLPP1, LDLRAD4, FRMD4A, TANC1, DGKI, CELF2, RGL1, CFAP43, FSTL5, CSMD1, CSMD3, TOB1, EEF1A1, DYNC2H1, PDZD2, CAMK4, NEK11, RPL26, SERINC5, ANO3, FAT3, CCDC88A, NPNT, SLC35F3, SORBS2, AKAP13, MT-ND3, ADGRA3, CALM3, PELI1, LRRTM3, ADORA2A, PIK3C2G, TMEM67, NCDN, FRAS1, TMTC1, KCNK12, MBNL1, GPC5, LRMDA, CFAP54, RASD2, LRP1B, RARB, SLC24A2, TRIM5, ETNPPL, CACHD1, GABRB3, LRPAP1, GINS3, NAV2, HYDIN, TTC6, COL14A1, GABRG1, RYR2, RPL13, NIBAN1, PRUNE2, FOXO3, LPL, SIL1, GAD2, PTPRN2, CCDC146, GAPDH, CDH20, TRIM22, SGCD, ZBTB16, TIMP3, DTNA, CPA6, ASTN2, TRPS1, AP1S2, ABCA8, COL25A1, ST6GALNAC3, SCN2A, MT-ATP6, RTN4, CBFB, CEP126, PIK3R1, PLCL1, PFKFB2, RAB10, RORB, FGFR3, PMEPA1, MT-ND1, CAMK2D, CTXN1, DGKB, COXFA4, SLC1A3, ITM2C, ADGRB3, ST8SIA1, DRC11, LRRC7, GUCY1B1, FOXG1, SELENOW, APLP1, ULK4, SHISA6, CTNNA3, SPECC1, TTC29, TNRC6A, TMSB4X, DNAH6, UTRN, ZFPM2, MYOF, RPS23, UQCRB, CSNK1A1, CAMK2A, RPL34, FAIM2, PPP1R1B, TRMT9B, MAPK10, PLCB1, FOXP1, RIMS2, SNTG1, DPP10, NTN1, ARL15, NSG2, SPOCK3, CHST11, ATP1A1, PHACTR1, DCC, DNAH9, TPK1, SSH2, GNG7, ATP1B1, SLC38A1, MSH2, SSBP2, CRB1, FBXO32, PPP2R2C, HCRTR2, RPS12, SLC5A3, RPS27, LRRC9, NPY, SLC14A2, SP100, NLK, GFAP, FRMPD2, KCTD16, FNIP2, SCN4B, CAMK2N1, SV2C, MOBP, CD74, AMBRA1, MT3, GRM3, ADGRL3, AQP4, TMEM132B, SLC14A1, CAMK1D, SRSF7, SGIP1, TPT1, GRIK2, EPHA3, FLRT2, SST, RABGAP1L, NRXN3, WDR49, TSPAN7, TMEM59L, PAG1, RTN1, GABRA2, ARHGAP42, AKAP6, CALM1, CHSY3, VIM, ODAD2, NCOA1, DPP6, FRMPD4, TMEM232, FAP, FOXP2, GPC6, SYT1, MT-CO2, AUTS2, DOCK4, FRZB, SEMA5A, EDIL3, ANK3, PTPRK, SYNDIG1L, MAP2, FRRS1L, TOGARAM2, PDE4B, HOMER1, SMYD3, WSB1, NCAM2, PDE3A, DLG2, FRMD5, UBE2H, PTPRG, EXOC4, THY1, PTGDS, GPNMB, DISP1, DKK3, DDAH1, CHN1, TLE4, RPL39, HMGA2, GNAL, TNIK, IDS, ADGB, CHIA, GALNT10, RNF150, SH3GL3, NEBL, ACADSB, FGF12, IGF1R, EPSTI1, ZFP36L1, RHOBTB3, ATRNL1, CHD9, ZBTB20, NPTN, FGD4, CTNND2, PRKG1, GRID1, MDGA2, ZNF385B, TMEM200A, SRPX2, NELL2, RPLP1, MARCHF1, KCNQ5, EVA1C, MT-ND4L, KCNAB1, SLC40A1, PACRG, GHR, SORCS3, AGBL4, ADCY8, ASCC3, IQGAP1, TIPARP, RPS18, MYCBP2, SQSTM1, KIAA0319, FMN2, PPP2R2B, PEG3, FILIP1L, GUCY1A2, SORBS1, C8orf34, STRIP2, ARHGAP18, RPL32, SPMIP2, NLGN1, PPP3CA, BARD1, SGMS2, PLP1, C1orf21, CACNA1D, GABRA3, PLCXD3, TTYH1, CABLES1, CACNA2D3, HSP90AB1, COBLL1, ARFGEF1, CFAP47, PTH2R, CALD1, EFEMP1, CALY, STXBP5L, USP53, APP, CCND2, RBFOX1, ADCY2, PCSK1N, MT-CO1, PTPRD, SAMD3, RORA, SLC4A4, CNR1, MAP3K5, CSRP2, NUMB, LRFN5, NCKAP5, HS6ST3, PENK, SLC9A9, LRRC4C, CNKSR2, GRIA2, HPSE2, CNTN1, IFI27, DIP2B, BICD1, HLA-B, MYRIP, MLPH, ATP2B2, SLIT2, FIGN, NBEA, CCDC30, MCTP1, CD163, PTCHD4, CACNA2D1, MT2A, MAML2, CDH12, PHACTR3, SFRP4, CD36, PARD3B, CHPT1, RAB7A, SGCZ, DIP2C, SLIT3, RPS25, UNC5C, GRM5, LYST, NEK10, MMD2, ASAP1, PREX2, SIK3, TIMP2, GREB1L, THRB, SCG5, B2M, ROBO1, ATP8B1, CAMK2B, SORCS1, IFI44L, GCNT1, PTPN5, STAT2, SLC1A2, MT-ND4, EEF1A2, JAZF1, PALLD, MAGI2, ST18, CLU, CYP46A1, RSPH1, MLIP, TNC, ADAMTSL1, SNCAIP, GRIK4, CHRM3, MT-CYB, DYNLT5, NEDD4L, SVIL, TCF4, ARHGEF3, KALRN, PAM, VPS13B, CPLX2, BCAS1, DPYD, RIMS1, KCNMA1, RPS24, CNTN5, BMPR1B, SPAG17, SLC44A1, PTMA, RGS7, DDX5
Column: mmc2.xlsx-ST1K-Table_S1_Single_Nuclei_RNA_Sequencing_Differentially_Expressed_Transcripts_Cluster_10_Related_to_Figures_1-6_Table_1

Genes (1059): PENK, CAMTA1, BICD1, ARPP19, RFX3, CAMK1D, KCNT1, NRXN3, ARHGAP42, SCG5, MBNL2, PSD3, RPS6KA5, THRB, NRG3, IL1RAPL1, RUNX1T1, FLRT2, FOXP1, LPIN1, BCL11A, RTN1, ZFPM2, SAT1, RGS7BP, SPMIP2, SSBP2, LRBA, BSN, FAT3, LRRTM4, NFIB, C1orf21, GLIS3, LUZP2, PGRMC1, MAP3K5, DPYD, RPS28, ARID4B, GABRB1, PRKG1, IQGAP1, UBE2H, SV2A, STK3, CD44, APPL2, FSTL4, FUT9, PPP2R2C, GPRIN3, CPQ, SLC1A2, EFR3B, MT3, DIP2C, SPON1, TRIO, GRIN2A, TIMP2, GPR158, CORT, HSF4, TANC1, MMD2, OPCML, PTPRO, KCNIP1, HEATR5A, CFLAR, RCAN2, COX7C, PEG10, KIF5C, UNC80, KCNQ5, FOSB, FRMD4A, HLA-A, KCNAB1, BABAM2, RNF213, PRUNE2, AP1S2, PACRG, EEF1A1, SHTN1, SLC1A3, NKAIN2, PLXDC2, VAT1L, FGF12, MAPK1, DENND2A, RPS23, ABCA8, KCNH1, COL25A1, ATP2B2, NCEH1, DDX17, COL8A1, ENTPD3, RYR3, SYTL4, MGST1, MBNL1, TSPYL1, DPYSL3, PIK3C2G, NRGN, GABRG3, SYNE2, TCAF1, RGS20, ACADSB, KCNH4, ANKRD30BL, CALY, SLC22A17, NETO1, AMBRA1, SLC25A13, N4BP2L2, RPL32, RBFOX3, FMNL2, MAMDC2, LDLRAD3, PPM1K, PARM1, YWHAG, LSS, MZT1, MDK, MID1, KCNQ2, IMMP2L, HTR2C, ADAMTS9, STRIP2, MAP3K20, HSPH1, ABLIM2, FHIT, PBX1, PKP4, RAPGEF4, SPECC1, MATN2, CHN1, PEG3, MYOF, STRN, CHD2, SLC60A2, FGD4, KCNH8, NDST3, SERINC1, PLP1, PLCL2, ATF7, CACNG3, GNAL, REEP1, ARL15, IFI16, IFI44, LHFPL6, AFF1, SLC8A1, GABRB2, ADK, CTSH, HMGA2, PTPN13, SLN, PTPRN2, ADAMTS14, UNC5D, ADAMTS19, KAZN, CDH12, EPS8, PRNP, ARPP21, NCAM1, PELI1, DNAH14, RPS27, ASPH, PTPRD, CALM2, PPP2R2B, ANO6, GCNT1, SOX6, CHD9, PTPRT, DCN, GRIA2, CAMKMT, SLC2A3, FNIP1, CALM3, DCX, IFIT3, MT-ND3, KCTD8, SNAP25, USP53, TOX, BCL2L14, GRAMD2B, YPEL1, TMEM132D, GABRD, EPHA3, TMEM132B, MLIP, MSI2, SMOC2, HSPA13, C4orf50, MT-ND5, SMPD3, FTH1, GSG1L, SCD5, SQSTM1, SLC5A3, IFI6, GABBR2, THSD7A, GPR149, CCK, ZNF385D, NR3C2, AFF2, PHF21A, GAB1, LDB2, JUN, GRIP1, FUS, CPLX1, RPL26, ADAMTSL1, VAV3, ZNF804A, FNBP1, CDH20, CEP126, MMRN1, NETO2, NLGN1, GRIA1, RPLP1, ST8SIA3, PDE4B, INF2, WDPCP, RAB3C, REPS1, DISP1, UNC13C, SLC44A1, PTPRG, DPP10, GPNMB, FYN, SERINC5, SRPX2, CX3CL1, CAMK2B, PALLD, SREBF2, LSAMP, PLCL1, HLA-B, RASSF8, TNIK, ADD3, HSP90AB1, LHFPL3, ZRANB2, ZFAND3, SHISA6, PCDH7, RNF115, CCDC88A, SPIRE1, ZHX3, SRSF7, NTM, BMP2K, GALNTL6, MSH2, FILIP1, FRRS1L, NPTN, AUTS2, KCNMA1, ADGRL2, DLGAP3, SYT16, BRINP3, STX1B, DCLK1, ITM2C, RNF220, BNC2, FBXL7, SACS, VGLL4, GPR155, IL1RAPL2, CYP46A1, CTTNBP2, PLCB1, KCNT2, CNTN5, TRIM13, HECW1, EXOC4, OXR1, SYT14, PRDM1, PLK2, CELF2, ITGB4, SYN2, PTH2R, FAM171A1, HERC4, DOCK5, AKAP6, PLPPR1, CNTN1, TUSC3, FOS, HS3ST5, FRAS1, MAN2A1, THY1, ZNF385B, GASK1B, SPOCK3, OCIAD2, TRIM9, TMEM158, TCF12, RBFOX1, NPNT, DOK6, MRPS6, PALM2AKAP2, GLIPR1L1, B3GLCT, GAS7, KSR2, RBM6, SYT11, LRP1B, SPOCK1, WRN, NKAIN3, RGS7, CD36, EPB41, CNIH3, JCAD, MT-CO2, UTRN, LMO4, CACNA1B, ASIC2, EGFR, MTUS2, NYAP2, NAV2, RPL28, LPL, RORA, B4GALT1, TMEFF2, ADGRB3, DLG2, SLC4A4, SLC44A5, PRKN, SLC38A11, MAP2K5, RUNDC3B, CHST15, MLPH, SYT4, CNKSR2, COCH, RNF19A, KCNB1, NMNAT2, LGI1, GLRB, VIPR2, CSMD2, HPCA, XKR4, BIRC6, CCND2, TMEM131L, DSCAM, PHYHIPL, SEMA5A, NSG2, KCTD16, ROBO3, RAB10, GALM, AGO3, WWTR1, SCD, MYCBP2, DAB1, RANBP3L, ADGRL3, SAMD3, RPS12, CNTNAP5, MAP3K14, HS3ST4, FRMPD4, STRADB, PSAP, ENC1, SCG3, RGL1, IVNS1ABP, ANKRD17, BCAS1, ABCC1, REV3L, GRIN2B, GSE1, ZC2HC1C, MKLN1, C8orf34, NFIA, FBXL16, CACNB4, CHKA, SP100, EPB41L2, EBF1, AOPEP, EHBP1, MT-ND1, TPT1, PRKAR2B, KCND2, GRID1, ISG15, MT2A, DRD2, TRA2A, TENM2, ATP1A3, PARD3B, SGIP1, TENM1, MAP1B, FBXO32, TXNIP, RBM47, GABRA2, CDKAL1, RAB11FIP4, ZMAT4, ERBB4, CSNK1A1, NTN1, ABI3BP, ZSCAN31, CTSD, MAML2, PTPN5, VWA8, PAK3, RHBDL2, HS3ST3A1, CTNNA1, CNNM1, AFF3, SRRM3, NSF, RAD51B, VIM, C6, TBC1D5, MBP, RIMS1, LDLRAD4, STMN2, C1QTNF4, KCNK12, SVIL, NTRK3, HOMER1, PIK3R1, NAALADL2, TTC3, SYTL5, COXFA4, GRM7, TENM3, EPSTI1, NXPH1, SLC38A1, ABCB11, GREB1L, MDM2, TMEM178B, CDH9, ELF1, RPS18, NEK10, ATF3, DNAAF9, PHYHIP, CACNA2D3, TNKS, CPA6, SLCO5A1, PREPL, PHYKPL, QKI, SLC24A3, WARS1, HTR4, SEZ6L2, ANK3, ROBO2, SCN1A, SIK3, CAMK2N1, NCKAP5, CPEB4, ENTREP2, CNTN4, SV2C, LYST, NTRK2, MGAM, LDLR, UBE2E1, GRM1, SLIT3, KCNH7, CNBD1, SGCD, HGF, FAM135A, DYNC1I1, PTPRN, CACNA1C, SCG2, SORBS2, CELF5, VMP1, GRIN1, MT-CYB, TIMP3, GUCY1B1, PDE1B, DDR2, ZEB2, CLU, KCTD17, MME, DNM1, SCN4B, SPARC, PI15, CTNND2, ELN, TMEM200A, BBS9, ATP2A2, GRIA4, MBD5, KCP, DLGAP2, GNAO1, SORCS3, UQCRB, HOOK1, ATP2B1, GHR, TPM4, ANKS1B, AEBP1, EPHA6, SYP, FOXN3, S100B, DGKB, JAZF1, PARP14, FSTL1, SGPP2, CADM2, SCN2A, CACNA1E, FCHSD2, FDFT1, TMEM59L, MAML3, KIRREL3, BARD1, LRRFIP2, SHISA9, TIAM1, NSMCE2, PCSK1N, CSMD3, EXOC6B, RALGPS2, PCSK2, PHACTR1, EPHA7, DMD, RARB, SYN1, SYN3, EPHA5, AHCYL2, WIPF3, KALRN, ERBIN, ZBTB20, ACSS3, DGKI, CAMK2D, KCTD1, ELAVL3, ARHGAP18, FAP, ARHGAP24, OSBPL6, PDZD2, EYA1, AGAP2, KCNQ3, MAST4, SLC40A1, ABLIM1, RPL34, LAMP2, SERPINI1, NNAT, DDX5, FRMD5, ANKUB1, EDIL3, BCL11B, SOX5, CBFB, CDH10, LRRC7, HCN1, SFRP4, RERE, GPM6A, RTN4, IQCJ-SCHIP1, WNK1, ARHGAP44, NRG1, DKK3, TSPAN8, LPP, TUBB4A, PAG1, L3MBTL4, GNG7, PDE5A, RPL13, TENM4, RPL39, SCN8A, DYRK1A, PITPNC1, ARHGEF3, PDE7B, DDX24, NDRG4, STAT1, MT-ND2, ARNT2, TTC28, CCDC3, ASTN2, NHS, TNRC6A, FAU, ST18, ATRNL1, NALF1, GRM5, TMEM135, FSTL5, RASD2, CACNA2D1, PCLO, CPLX2, SORL1, NCDN, HMGCS1, CTNNA3, PAK5, GRID2, ZNF208, SGK1, PIK3R3, YWHAB, HS6ST3, RIMS2, SLC24A2, DIP2B, MAP2, C11orf87, RERG, FOXO3, FOXG1, SMYD3, GRIK1, IDS, UNC13A, FGF14, KCNB2, NIN, YAP1, USP54, RBMS3, IFI27, RIC8B, SHANK2, STK33, TLE4, TRAK1, AVL9, GPR88, IGSF11, SST, WSB1, LINGO2, IER2, PMEPA1, STXBP6, CTXN1, HNRNPA2B1, BAZ2B, FIGN, DSCAML1, ONECUT2, NEDD4L, MT-ND4L, CDC14A, ELOVL5, CACNB2, FAIM2, CAMK4, RYR2, LRRC4C, FAM171B, MARCHF3, GLRX, HERC6, HSD17B14, MT-ATP6, MSR1, RPS27A, RNF150, ATOSA, GRIK2, FOXP2, SELENOW, NEGR1, KCNIP4, CNTNAP4, NCAM2, TMTC1, APP, ASAP1, MAP4K4, ARHGAP20, CKB, LMO7, RGS17, CDH7, RHOBTB3, CLVS2, ANK2, HIVEP2, SLIT2, FGD6, ZNF83, MYRIP, PPP1R16B, RUFY3, GAD2, KHDRBS2, PPP3R1, ADCY1, TTLL7, CHIA, MYCBP, GUCY1A1, TCF4, RPS15, NCAN, PLXNA4, RBPMS, ATP8B1, PLOD2, ANXA1, DDX10, ERICH3, CDH18, NIBAN1, PDE2A, GPC5, PPP1R21, WSCD2, B2M, GALNT10, CHRM3, LZTS1, LHCGR, PRKCB, COBLL1, FRZB, TMEM144, GABRB3, CCDC88C, TKT, SORCS1, ECHDC2, SLC35F3, PDZRN3, NCOA1, ELMOD1, AKAP13, KANK1, RTN3, LRRTM3, CSMD1, SCN3B, SYNDIG1L, BEX1, CALD1, HCRTR2, RIT2, PTPRM, ANO3, OTOF, LONP2, IFI44L, NRG2, EVA1C, PFKFB2, DRD1, ARHGAP28, CAMKK2, RGS9, SRRM4, ATXN2, PRKAR2A, RGS6, CSRP2, ANKRD36C, ARFGEF1, PLCXD3, VGF, PARD3, SHOC1, LGR5, MX1, GUCY1A2, TEAD1, ATP1A1, ITPR2, LRPAP1, EEF1A2, RALYL, NRXN2, ADGRV1, RAB7A, RELN, ATF7IP, MOBP, BRINP1, RAP1GAP, EPHB6, ELAVL2, NBEA, FKBP5, SUSD4, TAC1, FILIP1L, PPP3CA, TGFB2, PTMA, MYT1L, ARFGEF3, PLPP1, CALN1, TMSB10, PLD5, MACROD2, SRBD1, ANXA2, EEA1, GABBR1, ADCY5, UCHL1, PIK3C3, MAP4, NUMB, TPK1, CACNA1A, SORBS1, ANKRD18A, CHPT1, GRM3, NPY, PPP1R1B, CNTN3, CDH8, NRXN1, CLSTN3, GNA12, TUNAR, SIL1, SYT1, TOMM20, CALM1, NLGN4X, GABRG2, TSPAN7, NAV3, SENP6, MT-CO1, SGCZ, INPP5A, EPS15, DCC, MT-ND4, GABRA4, NLK, ZBTB16, DLGAP1, NELL2, SH3PXD2B, NKTR, RDX, ST6GALNAC3, SAMD5, SLC6A1, ADARB2, TRIM22, MT-CO3, SUCLG2, SDCCAG8, VPS13B, PDLIM5, GAB2, ARID5B, TIPARP, MTURN, ASCC3, CAMK2A, HSP90AA1, CLVS1, FRY, ENOX1, LRRN1, SYNE1, ADORA2A, PDE10A, NCOR2, TRIP12, JPH4, SEMA6D, AGBL4, PCP4, ROCK2, DENND1B, TMTC2, COL14A1, BCKDHB, TRPM3, UNC79, METTL15, GPC6, EFNA5, LRMDA, SCMH1, CADM1, NFAT5, RAPGEF5, XRRA1, THSD7B, SH3D19, STAT2, OTUD7B, SPARCL1, ZCCHC7, ADD2, OSBP2, GAP43, CNTNAP2, SERPINE2, BCAS3, LRIG3, LARGE1, WWOX, SLC14A2, PTCHD4, KIAA1549L, HACD1, COL1A2, FNIP2, SNTG1, APLP1, DPP6, PEBP1, PDE4D, LNX1, RBMX, ATP1B1, SLC9A9, FAF1, MEGF10, CD99, MCTP1, ROBO1, FNBP1L, ANKRD36, KANSL1L, RHOBTB2, ASAP2, MGAT4C, SH3RF2, CAMKV, NGEF, PCDH9
Column: mmc2.xlsx-ST1L-Table_S1_Single_Nuclei_RNA_Sequencing_Differentially_Expressed_Transcripts_Cluster_11_Related_to_Figures_1-6_Table_1

Genes (869): MGAM, SLC9A9, PDE7B, SORL1, COL14A1, OSBPL6, ARID5B, ABI1, ACACB, COLEC12, APBB1IP, QKI, NPNT, CDK14, LHFPL6, LRCH1, COL1A2, ZNF589, VWA8, SLC7A11, PDE4D, CTNNA3, IFI44L, LPAR6, KCNC2, F13A1, RPS27A, HMGA2, PPP1R1B, MED13L, SPOCK3, ITGB5, CHSY3, PPM1E, C6, ARL5A, ITM2B, RPL11, PCNX2, CTBP2, CNR1, SHC3, NTN1, EVA1C, RUNX1, NFIB, MRC1, GABRE, AKAP13, IL1RAPL1, RTN4, GALNT18, MBNL2, CIITA, MSRA, DDR2, ATRNL1, NRIP1, HK2, IGSF11, YWHAH, KIAA1217, SDK1, ZBTB20, FGF13, PCDH7, WARS1, MYO1F, FGD4, PPFIA2, SLC25A37, ACADSB, TLR1, CAB39, CAMK4, ARHGAP26, IMMP2L, SAMSN1, ZNF385D, MT-ND5, FOSB, NTM, ADAMTS9, ZBTB7C, CAMK1D, MGAT5, APOC2, SYNE2, GNB4, FIGN, SLCO2B1, DCLK1, HLA-A, CYRIB, TRIM9, LMO3, FOXP2, DIP2A, TNIK, ARRB2, IGF1, TBC1D9, PIK3R5, HAVCR2, PIK3CD, CPA6, PLD1, IGSF21, KIF21A, CDH11, NRGN, SOX5, CNTN3, ADCY7, TPT1, MARCKS, SGCZ, VIM, FMNL3, MT-CO2, PHYHIPL, ATP2C1, GRK3, GRIK2, TBXAS1, DPYD, SKAP2, EPB41L2, ITGAM, HCK, CD36, PDE4B, VAV3, PIK3C3, TANC2, CD84, ATF3, MGST1, PTPRG, PTPRC, ARPP19, DSCAM, TIMP3, PSAP, SPP1, PLA2G4A, HSP90AA1, PMEPA1, SMAD3, TGFBR2, FYB1, FAM149A, FGL1, WWTR1, SH2B3, PDK4, CYFIP1, RUNX2, TSHZ2, TMIGD3, CPED1, DDX5, PLD4, ANXA2, GPNMB, WDFY4, PTPRZ1, CDH18, DACH1, ADD3, BARD1, HSPA1B, AP1S2, KCNK13, BBS5, FLI1, RAP1A, ABCB11, SUSD6, EML1, CD53, LY86, SST, GPHN, IL6R, RNF19A, CSF3R, ASAP1, DCLK2, FAU, CDH2, GAB2, SLC1A2, STARD13, MT3, SORCS3, NKAIN2, MT-ND4, GCNT2, RUFY3, NCOA1, SSH1, FILIP1L, PAG1, ADGRV1, RASA3, AUTS2, KCNH8, ACOT11, SNX18, SLC24A2, CTTNBP2, PFKFB3, CPEB4, ARHGAP17, MERTK, PALD1, LTC4S, MAML3, FHIT, SMAP2, CPM, ITGB4, TENM4, BIN2, SMURF2, LINC02798, PAM, ZNF609, ATP8A2, CARMIL1, IKZF1, SRGAP2, MAF, VSIR, MARCHF3, IL6ST, PRKD1, RYR2, TAB2, PDZRN3, ALG13, MKNK1, MT-CO1, FRMD5, GRB2, KCNQ3, PDE10A, GPM6B, RPS28, SLC35F1, REV3L, SOCS6, SGCE, ARPP21, FAP, APBA1, NIBAN2, FNBP1L, DENND11, CADPS, NLRP1, TNS3, SPMIP2, TIPARP, SH3RF3, DPYSL3, BCAS1, ARHGAP25, RIN3, TMEM135, RASAL2, ANKRD44, PLCXD3, EIF4G3, SRPX2, PLP1, SYNDIG1, BCO2, ABI3BP, SELPLG, CSGALNACT1, GASK1B, ABLIM1, STAT2, GRIA3, CYBA, GRM3, PCDH9, ENTPD1, KBTBD12, FLNA, ANOS1, MGAT4A, TBC1D4, COL8A1, HERC6, DOCK5, RPL32, MBNL1, ABR, MYO1E, SLCO5A1, RND3, GABRA3, RPL34, RTTN, TAC1, PIK3AP1, HIVEP3, CYTH4, CTNNA2, CHST11, HPGDS, OTULINL, NIPBL, USP6NL, MTURN, IL18, NCKAP5, FOXN3, C12orf75, CSF1R, PIK3R1, SH3PXD2B, CALD1, MSH2, CAP2, PENK, NRCAM, NPY, OSBPL8, SRSF7, EML4, ACTR3, GRAMD2B, ANKUB1, PARD3B, SOX6, WIPF1, IFI44, MT-ATP6, DISC1, SPTBN1, APAF1, BIN1, GALNT17, FAM169A, DDX24, MEF2A, SFRP4, TPM4, GAB3, SEMA5A, SIK3, ARHGAP42, RGS6, CADM1, ASTN2, ALOX5, DNAAF9, CD44, LSAMP, SWAP70, NKAIN3, LHCGR, DKK3, NCKAP1L, GUCY1A1, ATP11C, CALM1, SNX29, FERMT2, IRAG2, CD163, TPK1, SLC44A1, ARL15, TMSB4X, TBC1D12, EPB41, ELF2, PLEKHA5, NR4A3, ANKS1B, ST6GALNAC3, GALM, ZEB2, GPR34, TMTC1, TET2, ABCA8, APPL2, FRZB, LRRK1, SSH2, LIMS1, COBLL1, LGR5, TCF4, HSPH1, TEAD1, GHR, EEF1A1, LRIG3, KDM7A, SYT14, VPS13C, VIPR2, ERBIN, L3MBTL4, TOX, ZHX3, RPLP1, VAV1, CHKA, TMEM156, PPP2R2B, TLE4, PTAFR, MT-ND4L, KAZN, MICAL3, STRBP, ZNRF2, ARHGAP15, NR3C1, PHACTR1, LRRC8C, DENND3, AOAH, ARHGAP24, SCN1A, MSI2, TLR10, SIPA1L2, MYRIP, TMEM200A, NCDN, LPIN1, RYR1, HPCA, TMSB10, ANKRD11, GALNT2, ABCC4, PHACTR2, RPL13, OLR1, CKB, H2AC6, ATP8B4, LPCAT2, FCHSD2, PTPRE, ARAP2, ADAMTSL1, STK32B, ADAM28, TRPM2, UTRN, SVIL, PTCHD4, MLPH, RHBDL2, VPS13B, TMEFF2, FGD2, MT-ND3, CCDC50, PLCL1, KIF1B, NSG2, NFIA, KCNIP4, RPL28, VASH1, ADCY2, SMYD3, SLN, ECHDC2, TIAM1, ZFHX3, DIAPH2, GLCE, ZBTB16, SYNPR, CDYL, KCNQ1, MT-ND1, BCAR3, ATOSA, CYBB, LST1, STRADB, SLC5A3, ANO3, SYK, TNKS, VMP1, ST8SIA4, LYN, CTNND1, RAPGEF6, HMGCS1, NEGR1, CBL, CHD7, ACSS3, PEX5L, MT-ND2, MICOS10, FBXL7, CLU, TMCC3, REPS1, RBFOX2, RPS24, IRF8, PPP1R1C, MT2A, EEIG2, CD86, KCNK12, MEIS2, SLC4A7, HDAC9, PLCG2, BHLHE41, SLIT2, IFI27, SORBS1, FAM171B, SLC8A1, AGBL4, ARHGAP10, PSD3, LAPTM5, NAV2, JAKMIP2, DLC1, SEMA4D, CHL1, DNAH14, TBC1D1, IFI6, FBXL16, ZFP36L1, FMN2, RPS27, RPS15, NUAK1, SRGAP2B, MX1, PREX1, SKI, RAPGEF1, PCSK1, RERGL, GPM6A, GALNT13, DCN, FILIP1, GALNT10, FBXO32, RAC1, ETV6, MAP4K4, EVL, LILRB4, BNC2, CCDC88A, LRFN5, SH3KBP1, RPS18, SPRED1, GCNT1, RASGEF1C, ZFPM2, SLC38A11, TMEM232, LRRTM4, UBE2E2, C3, HS3ST3A1, STX7, HSPA1A, GPC5, PLPP1, LDLRAD3, RPS19, CABLES1, RANBP3L, PTPRD, GRID2, PI15, EFNA5, MOB1B, SDCCAG8, CD4, LPAR1, PARD3, GNG7, LIMCH1, KIAA1671, PTPN14, CMTM7, GAK, BACH1, PDLIM5, DOCK8, BMPER, DOCK3, FSTL1, GREB1L, PARP8, NEBL, CAPZB, NOL4L, UBE2W, ITPR2, ARHGAP28, ATM, AFF2, LRRFIP2, CSRNP3, TSPAN8, UVRAG, TMTC2, TFEC, GRIA1, AEBP1, MLIP, EPDR1, NAALADL2, CALM2, MAST4, SLC14A2, RHBDF2, TAL1, IFI16, UBAC2, BCKDHB, PAN3, SGCD, ANXA1, NEDD4L, TTLL7, MCF2L, ST6GAL1, AOPEP, SKIL, SQSTM1, TNRC6A, NRG3, MYCBP2, DST, ATP2B1, PRKCB, LONRF2, TBC1D22A, RNASET2, PLCL2, MDGA2, FOXG1, SIRPA, TMEM178B, ZFP36L2, SERINC5, C1orf21, IFNGR1, MIS18BP1, IL17RA, PIK3C2G, EMB, ARHGAP35, ABCC1, ST18, FNIP2, LSS, KCTD12, KCNIP1, HPSE2, CHPT1, ARHGAP22, PRKCA, ADAM10, BMP2K, MEGF10, LHFPL2, CSRP2, NRXN3, MTHFD1L, SIL1, IPCEF1, RBFOX1, FRMD4A, PDE3B, NPAS3, PBX1, ACTN1, RPL26, LDLRAD4, EHBP1, ZSWIM6, RASSF8, SPARC, RBPMS, MT-CYB, PLOD2, PLXDC2, CCND2, PLCB2, DPP10, NAV3, CSF2RA, A2M, PLCB1, CHIA, BLNK, JAK2, STK33, MID1, AFF3, PKN2, RHOBTB3, PSMA1, DENND2A, SHROOM3, PRICKLE2, RCSD1, RPS6KA3, BICD1, ZNF652, ST8SIA3, MAGI2, ETV5, CPE, PIK3R3, SERPINB9, GLRX, KIF26B, MNDA, ARHGEF3, CTTNBP2NL, PTH2R, PGM5, RPS12, ANKRD28, GPCPD1, SEMA6D, WWC2, TKT, TRPM3, RPS23, HCRTR2, SFMBT2, AMPD3, AZIN2, RGL1, TGFBR1, ARHGAP18, ARRB1, CNTN5, DOCK2, CADM2, B3GNT5, GLIS3, P2RY13, PALM2AKAP2, C8orf34, CACNA2D1, NHS, GPC6, ELN, SPNS2, SAMD3, RORA, MGAT4C, SHISA6, STAG1, IL13RA1, NPL, ITSN1, STK4, CEP170, RPS25, ARHGAP12, NFATC2, ECE1, YAP1, HTRA1, FYN, TMEM131L, LRMDA, ROBO2, CCDC85A, MLLT3, AFF1, DOCK10, SYT6, C6orf62, IQGAP1, PRDM1, GIMAP8, PRUNE2, PALLD, PDE5A, MANBA, EGFR, PTPRJ, FKBP5, CX3CR1, SRGAP2C, STXBP5L, MOBP, P2RY12, ZNF710, TLN2, CCSER1, MEF2C, GAP43, TENM1, ELMO1, RAB10, RGS10, CAMK2N1, MAPK10, HS3ST4, TNRC18, INPP5D, KANSL1, INPP4B, EPHA3, SETX, DIP2C, ANK2, SLC2A3, S100Z, DGKG, CMIP, SPARCL1, PCP4, LPIN2, RAP1GAP2, CACNB4, SLC15A2, MRC2, MSR1, EPHA4, NXN, CCK, ITGAX, CTSD, FLVCR2, RUBCNL, KHDRBS3, DOCK4, PICALM, ERBB4, GNAQ, SLC44A5, ARHGEF6, IQGAP2, B2M, CDK6, P3H2, DHRS9, MBP
Column: mmc2.xlsx-ST1M-Table_S1_Single_Nuclei_RNA_Sequencing_Differentially_Expressed_Transcripts_Cluster_12_Related_to_Figures_1-6_Table_1

Paper: PMC12455011 (part 3 of 4)
